Paper: PMC8488517
Gene lists read by software from the paper's tables and supplementary files (Rummagene). Names were converted to human gene symbols, whatever the organism studied; row order is not kept.

Column: sj-docx-1-ict-10.1177_15347354211045349.docx-0-Gene_name
Caption: sj-docx-1-ict-10.1177_15347354211045349 – Supplemental material for Inhibition of Glutamine Uptake Improves the Efficacy of Cetuximab on Gastric Cancer  Click here for additional data file
Genes (7): SLC38A1 SLC38A2 SLC6A14 SLC38A5 SLC1A5 GAPDH SLC7A5
